Paper: PMC11988521
Source: Rummagene, which extracts columns of genes from supplementary tables. Genes are given as human symbols even where the study used another organism, and not in the table's order.

Column: ijms-26-02982.nxml-Table_1-Gene
Genes (37): AGPAT1, CCR5, CCRL2, CDC37, DENND1B, EFNB2, ETS1, GPR35, GPSM3, GSDMB, HES5, HLA-DQA1, HLA-DQA2, HLA-DRB1, HLA-DRB5, IL10, IRF1, KEAP1, LTBR, LURAP1L, MAPKAPK2, NOTCH4, PTPN2, REL, RNF5, SEH1L, SH2B3, SLC22A5, SOCS1, SPHK2, STAT1, SULT2B1, TAPBPL, TNFRSF14, TNFRSF1A, TYK2, ZMIZ1
